Paper: PMC5111403
Gene lists read by software from the paper's tables and supplementary files (Rummagene). Names were converted to human gene symbols, whatever the organism studied; row order is not kept.

Column: mbo006163072st1.xlsx-RF_GO_Annotations_post-SAINT-Gene
Caption: (MS/MS) (Fig. 4A). Following SAINT specificity filtering, interaction networks were assembled (Fig. 4B; see **Table S1**)  Spectral counts, SAINT specificity pScores, and Gene Ontology (GO) annotations for each biological replicate from HFFs infected with RF HSV-1 expressing Py-GFP, HIN-GFP, and GFP  Table S1, XLSX file, 0.2 MB
Genes (369): AARS1, ABCE1, ABLIM3, ACAT1, ACO2, ACOT9, ACSL3, ADD3, AFAP1, AHCY, AIMP1, ALDH18A1, ALDOA, ANKRD13A, ANXA6, AP2A1, AP2B1, APOBEC3B, APOBEC3C, APPL2, ARCN1, ARF3, ARF6, ARHGAP1, ARHGDIA, ARPC2, ATIC, ATP6V1B2, ATRX, BAZ2A, BYSL, C11orf98, CALCOCO2, CALM1, CALML5, CALR, CANX, CAP1, CAPN1, CAPN2, CBR1, CCDC137, CCDC59, CCDC71L, CCDC9B, CCNK, CCT3, CCT5, CCT7, CDC40, CDC42, CDC73, CENPB, CFL2, CGAS, CKAP5, CLIC4, CLINT1, CLTA, CLTB, CNN2, COIL, COL15A1, COL18A1, COPB1, COPZ1, COTL1, CRNKL1, CSDE1, CTCF, CTNNA1, CTNNB1, CTPS1, CTSA, CTSD, CYFIP1, DAP3, DAPK3, DDX28, DDX51, DDX52, DDX54, DHX29, DHX36, DHX37, DNAJB4, DNAJC10, DNM1L, DPYSL2, DUSP11, DYNC1I2, DYNLL1, EDC3, EHD1, EHD2, EHD3, EHD4, EIF2S3, EIF3D, EIF3I, EIF3L, EIF5A, ERP44, ETFA, EWSR1, EXOSC1, EXOSC10, EXOSC4, EXOSC8, EXOSC9, FAM111A, FARSB, FERMT2, FHL2, FMR1, FSCN1, FTH1, FUBP3, FXR1, FXR2, G6PD, GANAB, GDI2, GJA1, GLB1, GLE1, GNB1, GNL1, GPATCH4, GPI, GPNMB, GPX1, GSTP1, HADHA, HDAC2, HK1, HLA-A, HLA-B, HSD17B10, HSD17B12, HSD17B4, HSPA9, HSPH1, IDH3A, IFI16, IGF2BP1, IGF2BP3, IK, IPO5, JCAD, KAT7, KLHL7, KMT2A, KPNA6, LASP1, LDHB, LGALS3, LGALS9, LOXL2, LPP, LRP1, LRRC47, LSM14B, LTV1, MAP3K20, MAT2A, MBD1, MCM5, MCM7, MDH1, MDH2, MEPCE, MRPS18B, MRPS34, MT-CO2, MTA2, MYO18A, MYO1D, MYO1E, NAGK, NAMPT, NAP1L4, NCBP1, NCOA5, NDC1, NDUFS1, NIBAN2, NKRF, NOC2L, NOC4L, NOL10, NOL7, NOL9, NOLC1, NOP14, NQO1, NSF, NUP37, NUP58, NUP62, NVL, OLA1, P3H1, P4HA2, PA2G4, PAF1, PALLD, PAPSS2, PARN, PARP4, PCMT1, PCNT, PDIA4, PDLIM1, PDLIM5, PEPD, PFKL, PFKP, PGAM1, PGD, PGK1, PICALM, PIP4K2A, PLOD1, PLS3, PML, POLR2C, PPIG, PPIL4, PPP1R18, PPP2R1A, PPP2R2A, PRKAR1A, PRP4K, PRPF3, PRPF4, PSMA2, PSMA3, PSMA6, PSMA7, PSMB1, PSMB2, PSMB4, PSMB5, PSMB6, PSMB7, PSMC2, PSMC3, PSMC4, PSMD12, PTCD3, PTPN11, PUM3, PWP1, RAB13, RAB18, RAB1A, RAB2A, RAB5A, RAB5B, RAB6A, RAB7A, RACGAP1, RBBP4, RECQL, REXO4, RHOA, RIOX1, RMP64, RNH1, RPL32, RRP1B, RSL24D1, RTN4, S100A11, SAR1A, SCFD1, SDAD1, SDC2, SENP1, SENP3, SERPINB6, SERPINE2, SKIC2, SKIC8, SLC25A13, SMPD4, SNRPA1, SNTB1, SNX9, SP110, SP140L, SPATS2, SPOUT1, SRM, SRPK2, SRPRA, SRPRB, SSBP1, STAT1, STT3A, SUMO1, SUMO2, SUN1, SURF6, SYNCRIP, TAGLN, TAGLN2, TARDBP, TASOR, TECR, TENT4B, TEX10, TGFB1I1, TGFBI, THOC6, TKT, TMA16, TMEM209, TMEM214, TMEM43, TOR1AIP1, TPI1, TPM4, TRIM25, TRIM27, TRIM56, TRIOBP, TRIP12, TRIP4, TRIP6, TSLIG3A, TSPYL1, TSR1, TXN, TXNDC5, UACA, UBA1, UBR4, UBTF, UCHL1, UGDH, UGP2, USP10, USP39, USP5, USP9X, VCL, VDAC1, VIM, VPS26A, VPS35, WDR1, WDR12, WDR18, WDR82, XAB2, XRCC6, YTHDC1, YTHDC2, ZBTB11, ZNF280C, ZNF281, ZNF512, ZNF622, ZNF638, ZNF800, ZNF845, ZYX
